Paper: PMC11565975
Source: Rummagene, which extracts columns of genes from supplementary tables. Genes are given as human symbols even where the study used another organism, and not in the table's order.

Column: media-2.xlsx-S1e-carbons
Genes (12): C3 C5 BBS9 C7 C4A TBL1XR1 PLAC8 C2 C6 C9 C12orf57 SUPT20H
